Source: Rummagene, which extracts columns of genes from supplementary tables. Genes are given as human symbols even where the study used another organism, and not in the table's order.

Genes (20): A2M, AMDHD1, CADPS2, COCH, EPSTI1, GLDN, GPR6, LMOD1, MGST1, MGST2, NRL, OPN1SW, PDE6A, PLA2G5, RAB3B, RNF112, SLC1A3, SMOC2, TG, TXNIP
Column: pnas.2313820121.sapp.pdf-1-CDC14A

Genes (11): ARPP21, C1QTNF1, HAPLN1, INSM2, ITM2A, NECAB2, NR4A3, SAMD3, TFAP2E, VIP, WNT11
Column: pnas.2313820121.sapp.pdf-2-WNT10A

Genes (5): ANXA4, CD70, CRH, FILIP1L, IKZF3
Column: pnas.2313820121.sapp.pdf-4-OSM

Genes (120): ABI3BP, ALB, ALK, ANGPT1, ARPP21, ATP2B4, AZGP1, BAMBI, BCL11B, BNC1, CA8, CADPS2, CALB1, CBLN4, CCK, CCKBR, CD82, CHAT, CHRNA5, CNGA1, CNTN6, COL9A2, CORT, CRH, DCDC2, DCN, DEFB119, DES, DGKG, DUSP23, EDN1, EDN2, EOMES, ERBB4, ETV1, FEZF1, FST, GAL, GALNT3, GBX2, GFRA1, GNG12, GPR6, GRB14, GRIN2C, GRIN3A, HMGN5, HTR2A, IGSF1, IRX3, KCNH7, KLHL14, KLHL4, KRT31, KRT72, KYNU, LNX1, MAD1L1, MAD2L1, MAF, MC4R, MGP, MMUT, MRPS30, MYLIP, MYOC, MYOT, NFIX, NGEF, NMBR, NPAS3, NPY, NUF2, NXPH1, OBP2A, P2RX2, PCSK9, PDE11A, PDGFRA, PEBP4, PGM5, PRKCA, PRR35, PTPRR, RAMP1, RASD1, RGS5, SALL3, SCGN, SCUBE1, SEL1L3, SFRP1, SGCG, SH3D19, SKOR2, SLIT3, SLITRK6, SNX22, SST, STC1, TAC1, TAC3, TACR3, TBC1D4, TBR1, TKTL1, TMEM51, TNMD, TNNT2, TPBG, TPD52L1, TRHDE, TRPC7, TRPM8, UNC5B, UNC5D, VCAN, WNT11, WNT7B, ZBTB18
Column: pnas.2313820121.sapp.pdf-6-ANO3

Genes (19): ADAM9, ARF1, CADM3, CALM1, CALM2, CALM3, CGA, GMFB, GPI, GSTP1, JAM3, MAPT, NCAM1, NECTIN1, NECTIN3, NEGR1, RPS19, SCT, VEGFB
Column: pnas.2313820121.sapp.pdf-41-COPA_PLXNB2

Genes (12): ABLIM1, ATP1B1, CCN2, CCND2, CCND3, CEBPB, COPS9, EVA1A, FGF9, SPTBN1, TIMP3, VEGFA
Column: pnas.2313820121.sapp.pdf-41-AKT1

Paper: PMC11032471
